Paper: PMC13771017
Gene lists read by software from the paper's tables and supplementary files (Rummagene). Names were converted to human gene symbols, whatever the organism studied; row order is not kept.

Column: 41525_2026_598_MOESM1_ESM.pdf-0-Unnamed_0; 41525_2026_598_MOESM1_ESM.pdf-2-ND3; 41525_2026_598_MOESM1_ESM.pdf-3-KIF17; 41525_2026_598_MOESM1_ESM.pdf-4-Variable
Genes (11): ATOSB CACNA1A KIAA0753 KIF17 MT-ATP6 MT-CO3 MT-ND3 PDGFA RELB SLC36A1 SMIM9
